Paper: PMC7447419
Gene lists read by software from the paper's tables and supplementary files (Rummagene). Names were converted to human gene symbols, whatever the organism studied; row order is not kept.

Column: ct9-11-e00180.nxml--Gene
Caption: First, Rakela et al. reported that the SERPINB**1**  Extensive information on the variants detected by Rakela et alSERPINB11rs4940595CYP2D6ANTXRLrs7091749MUC6OR6J1GNALrs201898548AADACL3MCL1CYP2D7rs1800754RRP36rs200886831KIAA1161
Genes (11): RRP36 SERPINB11 MYORG MUC6 CYP2D7 GNAL OR6J1 CYP2D6 MCL1 AADACL3 ANTXRL
